Paper: PMC7749462
Gene lists read by software from the paper's tables and supplementary files (Rummagene). Names were converted to human gene symbols, whatever the organism studied; row order is not kept.

Column: NRR-15-2195.nxml--Protein
Caption: **Additional Table 2**  Current methods for FKBPs detectionFKBP12FKBP52FKBP14hFKBPFKBP5FKBP10FKBP8FKBP12.6FKBP51
Genes (7): FKBP1A, FKBP4, FKBP8, FKBP5, FKBP1B, FKBP10, FKBP14
